Paper: PMC6722386
Source: Rummagene, which extracts columns of genes from supplementary tables. Genes are given as human symbols even where the study used another organism, and not in the table's order.

Column: main.nxml--TFB4
Caption: looked at the sequence divergence of our survivor in DNA repair genes. We found (**Table 4**)  Changed DNA Repair GenesTFB5RAD2SMC5RFC4NUP84MCM6SMC6KU70PHO85REV3MSH2HTB1CKA1RAD17DPB4SGS1SSN6PAN3RAD54
Genes (13): DNA2, RAD50, REV1, MLH3, SLX4, TRAF3IP2, CD1A, ATR, CUL3, PAN2, RAD52, MSH3, GTF2H1

Column: main.nxml--MCM3
Caption: looked at the sequence divergence of our survivor in DNA repair genes. We found (**Table 4**)  Changed DNA Repair GenesTFB5RAD2SMC5RFC4NUP84MCM6SMC6KU70PHO85REV3MSH2HTB1CKA1RAD17DPB4SGS1SSN6PAN3RAD54
Genes (14): MSH6, RAD51, HIRA, RAD54B, ATM, RUVBL1, MCM7, UNG, NUP133, MCM5, MRE11, POLR2A, MCM2, SMC1A

Column: main.nxml--CHK1
Caption: looked at the sequence divergence of our survivor in DNA repair genes. We found (**Table 4**)  Changed DNA Repair GenesTFB5RAD2SMC5RFC4NUP84MCM6SMC6KU70PHO85REV3MSH2HTB1CKA1RAD17DPB4SGS1SSN6PAN3RAD54
Genes (10): EXO1, DMC1, PSMC5, OGG1, DOT1L, SMC3, THOC2, MLH1, LIG4, HAT1

Column: main.nxml--SIN3
Caption: looked at the sequence divergence of our survivor in DNA repair genes. We found (**Table 4**)  Changed DNA Repair GenesTFB5RAD2SMC5RFC4NUP84MCM6SMC6KU70PHO85REV3MSH2HTB1CKA1RAD17DPB4SGS1SSN6PAN3RAD54
Genes (13): RAD17, NUP107, SMC5, SMC6, ATRX, FEN1, REV3L, GTF2H5, MSH2, MCM6, RFC4, PAN3, XRCC6
